Paper: PMC9738614
Gene lists read by software from the paper's tables and supplementary files (Rummagene). Names were converted to human gene symbols, whatever the organism studied; row order is not kept.

Column: nutrients-14-04994.pdf-0-Primers
Genes (6): CCL2, CD36, FASN, IL10, IL4, SREBF1
